Paper: PMC7901947
Gene lists read by software from the paper's tables and supplementary files (Rummagene). Names were converted to human gene symbols, whatever the organism studied; row order is not kept.

Column: fgene-12-620337.nxml--Gene
Caption: the targeted gene panels, ADO led to underrepresentation/loss of marker variants in NGS reads (**Table 1**)  Revealed allelic dropout events in sequencing dataSCN5APKP2DSPLDB3SCN1B
Genes (5): DSP LDB3 PKP2 SCN1B SCN5A
